Paper: PMC13445330
Source: Rummagene, which extracts columns of genes from supplementary tables. Genes are given as human symbols even where the study used another organism, and not in the table's order.

Column: ADVS-9999-e76949-s001.docx-2-Primer_Name; ADVS-13-e76949-s001.docx-2-Primer_Name
Genes (6): AARS1, GZMB, HCAR1, KAT7, KAT8, RUNX3
